Paper: PMC12042403
Gene lists read by software from the paper's tables and supplementary files (Rummagene). Names were converted to human gene symbols, whatever the organism studied; row order is not kept.

Column: CEJU-77-2024.0049.nxml-Table_1-Gene
Genes (10): ATM, RASSF1, BRCA1, DLX1, CHEK2, APC, HOXB13, BRIP1, PALB2, BRCA2
